Source: Rummagene, which extracts columns of genes from supplementary tables. Genes are given as human symbols even where the study used another organism, and not in the table's order.

Genes (6): FCER1G, HTR4, PARP1, PARVA, PPOX, USP21
Column: cells-09-01863.nxml--Genes
Caption: biological pathways, we next performed Gene Set Enrichment Analysis (GSEA) in the Reactome database (**Table 4**)  Gene set enrichment analysis of the 37 shared amplified genes using the Reactome database found in patients 1, 3, 6, and 8ZFP14; ZNF461; PARP1; ZNF382; ZNF529; ZNF566; TEAD1PARP1PARVAFCER1GAPOA2;TEAD1PPOXHTR4USP21

Paper: PMC7466090
